Paper: PMC12561275
Source: Rummagene, which extracts columns of genes from supplementary tables. Genes are given as human symbols even where the study used another organism, and not in the table's order.

Column: ADVS-12-e17049-s001.docx-1-Gene_Name
Genes (14): CXCL3, S100A9, CXCL5, CXCL1, CXCL2, S100A8, CXCL8, S100A7, FADS2, ELOVL5, CSF3, PPARA, CXCL6, FADS1
